Paper: PMC9315115
Source: Rummagene, which extracts columns of genes from supplementary tables. Genes are given as human symbols even where the study used another organism, and not in the table's order.

Column: HEP4-6-2147-s001.docx-1-Nearby_gene; HEP4-6-2147-s001.docx-2-Nearby_gene
Caption: of all used SNPs were checked in Ensembl (Homo sapiens as phenotype) (http://grch37.ensembl.org/Homo_sapiens/Info/Index) (Table **S1**)  Supplementary Material  Click here for additional data file
Genes (5): GCKR, ADH1B, ALDH1B1, ALDH1A1, ALDH2
